Paper: PMC6919571
Gene lists read by software from the paper's tables and supplementary files (Rummagene). Names were converted to human gene symbols, whatever the organism studied; row order is not kept.

Column: NIHMS1535018-supplement-1535018_Sup_Tab1.xlsx-Sheet_1-gene
Caption: expression of ribosomal genes that correlate with postmortem interval 29 (Extended Data Fig. 2, **Supplementary Table 1**)
Genes (627): ABR ACAA1 ACADVL ACD ACO2 ACTB ACTG1 ADAMTS10 ADAMTS16 AGAP3 AK3 AKAP11 AKAP8L ANAPC13 ANAPC16 ANKRD11 ANKRD54 AP1G2 APEX1 APIP ARC ARF3 ARL6IP1 ARL6IP5 ARL8B ARLN ARPP19 ARRDC3 ASL ATF6B ATP13A1 ATP5F1E ATP5MC3 ATP5ME ATP5MF ATP5MG ATP5MJ ATP5MK ATP5PD ATP5PF ATP5PO ATP6V1G1 ATP6V1G2 ATXN7L3B B3GALT2 B4GALNT3 BAIAP2 BCKDK BCR BEND6 BEX1 BEX2 BEX3 BEX4 BEX5 BPNT2 BRD4 BRI3BP BRK1 BRSK2 BZW2 C12orf76 C18orf32 C5orf63 CALM2 CALN1 CAMK2N1 CAMKK1 CAMKV CAMLG CAMSAP1 CAP2 CAPZB CBX5 CCBE1 CCNH CCNI CCNL1 CCNL2 CDC123 CDC34 CDC37 CDK10 CDK5R1 CDK5RAP3 CENPT CEP15 CEP72 CERS5 CES4A CFAP20 CHCHD7 CHST11 CIART CISD2 CMAS COA3 COG1 COPS9 COX14 COX16 COX17 COX5B COX6A1 COX6B1 COX6C COX7A1 COX7A2 COX7C COX8A COXFA4 CPNE7 CREG2 CRMP1 CRY1 CRY2 CSTF3 CTIF CTNNA1 CTSH CXXC4 CYCS DAGLB DBN1 DDHD2 DDX41 DEMA1 DENND6B DIRAS2 DLGAP3 DLGAP4 DMAC1 DNAJC11 DOC2A DPH1 DPP7 DUS1L DUSP1 DVL3 DYNLL1 DYNLRB1 DYNLT3 E4F1 ECE1 ECT2L EEF1A1 EFCAB6 EFHD2 EGR1 EID1 EIF2AK3 EIF4A3 ELAVL4 ELFN2 ELOC ENPP4 ENSA ENY2 EPDR1 ERCC3 ETV1 ETV5 EVC FADS3 FAM163B FAM217B FAM3C FAT2 FBXO44 FHL1 FIS1 FKBP2 FKBP3 FLYWCH1 FOS FOSB FSCN1 FSTL3 FTH1 FTL GABARAPL2 GABRA4 GABRG2 GADD45B GADD45G GALNT16 GAP43 GDAP1L1 GET1 GFPT2 GFUS GIT1 GMFB GNG3 GOLGA1 GPC6 GPR22 GPX4 GRIK3 GRIK4 GTF3A GUCY1B1 GUK1 H2AZ2 H2BC5 H3-3B HACD4 HDDC2 HGS HGSNAT HIGD1A HINT1 HIRA HIVEP1 HIVEP2 HM13 HMOX2 HNRNPA3 HNRNPU HOPX HS3ST2 HSBP1 HSPA1A HSPA1B HSPA1L ID2 IFITM10 IFTAP IGFL4 IL34 INPP5F INSL6 IPCEF1 IPO8 IQSEC2 IRS2 IST1 JUN JUNB KAT2A KCNA2 KCND3 KCNQ1 KDM4B KIAA0930 KLHDC4 KLHL29 KPNA5 KRT10 KRT222 LAMTOR5 LASP1NB LDHB LIG4 LRCH4 LRIG1 LRRN3 LSM3 LTAP1 LUC7L2 M6PR MAL2 MAMLD1 MAMSTR MAP1LC3B MAP3K12 MAP3K14 MAPK14 MAPRE3 MAU2 MED15 MED27 MEGF11 MEIS3 MIB2 MICOS10 MKKS MLST8 MLXIP MMP17 MMP24 MOCS2 MORF4L1 MRPL33 MRPL51 MRPS18C MRPS31 MT-CO1 MT-CO2 MT-CO3 MT-CYB MT-ND1 MT-ND2 MT-ND4 MT3 MTHFD1L MTMR4 MVB12B MYRFL MZT1 NACA NAP1L2 NAP1L3 NAP1L5 NAPA NAPB NCOR2 NDUFA1 NDUFA12 NDUFA5 NDUFA6 NDUFB1 NDUFB2 NDUFB3 NDUFC1 NDUFS5 NDUFV1 NEDD8 NEFL NENF NEURL1 NEUROD6 NFE2L3 NFX1 NGRN NIM1K NIPSNAP3A NKAIN3 NOL4L NOP2 NOS1AP NOXA1 NPAS4 NPHP4 NPIPB3 NPIPB5 NPRL2 NPTXR NR4A2 NRSN1 NT5DC3 NUCKS1 OAZ1 OLFM1 OMG OST4 OXA1L P4HTM PACS2 PCDH1 PCNP PCNT PCSK1 PDCD5 PDE2A PEG3 PER1 PER3 PET100 PGAP3 PGAP4 PGBD5 PGM2L1 PGRMC1 PGRMC2 PHLDB1 PIK3CA PIP4P2 PITPNM2 PKD2L2 PLK2 PLXNA2 PNMA2 PNMA8A POLQ POLR2I POLR2K POMP POMT1 PPARGC1B PPP1R13B PPP1R15A PPP1R37 PREB PRKAR1A PRKCZ PRNP PSMC2 PSRC1 PTCH2 PYGB QTRT1 RAB11FIP4 RAB26 RAB40C RAD21 RAD54L2 RALGDS RAP1GAP RAPGEFL1 RASAL1 RASD1 RASGEF1C RASL10A RBIS RBPMS RBX1 REC114 RELL2 RGS11 RGS4 RHBDD3 RHBDL1 RHOT2 RIGI RIPK1 RIPOR2 RIPOR3 RNF11 RNF216 RNF7 ROGDI RPH3A RPL11 RPL12 RPL13 RPL13A RPL14 RPL15 RPL17 RPL18 RPL18A RPL19 RPL21 RPL23 RPL23A RPL24 RPL26 RPL27 RPL27A RPL3 RPL30 RPL31 RPL32 RPL34 RPL35 RPL35A RPL36 RPL36AL RPL37 RPL37A RPL38 RPL39 RPL41 RPL5 RPL6 RPL7 RPL8 RPL9 RPLP1 RPS10 RPS11 RPS12 RPS13 RPS14 RPS15 RPS15A RPS16 RPS17 RPS18 RPS19 RPS19BP1 RPS20 RPS21 RPS23 RPS24 RPS27 RPS27A RPS27L RPS28 RPS29 RPS3 RPS3A RPS4X RPS6 RPS6KA5 RPS7 RPS8 RPSA RPTOR RSPH4A RUBCN SAP18 SARM1 SCN2B SCOC SDF4 SDR39U1 SEC62 SELENOH SELENOW SEPTIN7 SERF2 SERINC3 SERPINI1 SGSM2 SH2B3 SH3GL1 SHFL SHISA7 SIRAL2 SLC29A1 SLC2A3 SLC3A1 SLC6A6 SLC75A1 SLC7A5 SLC9A1 SLIRP SMDT1 SMG6 SMIM17 SMIM26 SMPD3 SNRNP27 SNRPD2 SNX3 SPCS3 SPRED1 SPRED2 SPSB3 SRP14 SRP9 SSBP3 SSBP4 ST8SIA3 STK32C STK40 STMN2 STX1A SUB1 SULT1A1 SUMO1 SUMO2 SYCE1 SYT12 SYT13 SYT4 TAF1D TAMALIN TCEAL1 TCEAL2 TCEAL4 TCEAL8 TEX14 TMA7 TMED2 TMEM106B TMEM120B TMEM123 TMEM145 TMEM14A TMEM160 TMEM167A TMEM175 TMEM184B TMEM231 TMEM259 TMEM43 TMEM63C TMSB10 TMSB4X TOMM20 TOMM5 TOMM6 TOMM7 TPT1 TRABD TRMT1 TSEN54 TSNARE1 TSPYL1 TSPYL2 TUB TUBA1B TUBA4A TXN TXNDC15 TXNL4A UBA52 UBC UBE2V2 UBL5 UCKL1 UGP2 ULK3 UNC45A UNC5A UNC5B UQCR10 UQCR11 UQCRB UQCRH UQCRQ USP2 USP3 VCP VSIG2 VSTM2B VWC2 VXN WDFY2 WIPF3 WWP1 XYLT1 ZBED11 ZBED8L ZCRB1 ZDHHC11 ZFAND2B ZFTRAF1 ZMIZ1 ZNF14 ZNF540 ZNF75A ZNF76 ZNG1F
